Paper: PMC11295519
Source: Rummagene, which extracts columns of genes from supplementary tables. Genes are given as human symbols even where the study used another organism, and not in the table's order.

Column: 12985_2024_Article_2446.nxml-Table_1-Gene
Genes (37): ABCF1 AKAP13 AP4B1 BRMS1 C5 CALCB CCDC86 DAGLB DUSP1 DUSP14 EID3 ELL3 FUS GBA2 GPAM HMGA1 KDM1B LAS1L LRP4 LSG1 MED26 MTF1 NSFL1C PDGFRB POLE3 PRPF4 PRPS1L1 PSMC4 RBM14 RNF25 RPL18 RPL28 RPS5 RRP12 SLC25A19 TTC4 USP42

Column: 12985_2024_Article_2446.nxml-Table_2-Gene
Genes (37): ATRIP BRPF1 BUD23 C2orf81 CFAP73 CFH COPS8 CSRNP1 ELOA EMSY FLAD1 FNBP1 GEMIN5 GPAT3 KANSL2 LDLRAD4 LRRC75A MAP3K4 MEA1 MIEF1 ODC1 PABPC4 PARP2 RBM10 RMC1 RPL8 RPLP0 SMIM29 SRPRB TMEM208 TMEM265 TTI2 URB2 URGCP USP2 ZBTB21 ZBTB43
